Paper: PMC4941298
Gene lists read by software from the paper's tables and supplementary files (Rummagene). Names were converted to human gene symbols, whatever the organism studied; row order is not kept.

Column: oncotarget-07-16070-s005.xlsx-Table_S4-Unnamed_1
Caption: of the immunoglobulin family, cytoskeletal remodeling: tubulins, myosin and kinesin molecular motors, actin-binding proteins (**Supplementary Table S4**)
Genes (21): TUBB4A, KIF5B, ACTR1A, ITGA5, LGALS3BP, ALCAM, HRNR, CAPG, ITGA6, KRT14, TLN1, TUBA4A, ARPC3, MYO1C, MYO1B, IGSF8, ITGAV, CAPZA1, PVR, SEPTIN6, NCKAP1

Column: oncotarget-07-16070-s006.xlsx-Table_S5-Unnamed_1
Caption: and components of signal transduction pathways, particularly those involved in semaphorin and ephrin pathways (**Supplementary Table S5**)
Genes (18): RRAS, PTPRA, YWHAH, PI4KA, EPHB2, NRP2, CD109, DPYSL2, PLCD1, EFNB1, DPYSL3, PTK7, CKAP4, GNA12, MAP4K4, GNAQ, CDCP1, PLXNB2

Column: oncotarget-07-16070-s003.xlsx-Table_S3-Unnamed_1; oncotarget-07-16070-s004.xlsx-Table_S3-Unnamed_1
Caption: Similarly, proteins highly downregulated in MDCK-PDPN cells with respect to control are listed in **Supplementary Table S2**
Genes (33): EHD2, IST1, TSG101, RAB1B, RAB13, CD82, STX7, AP2A2, VPS35, RAB2A, TSPAN9, CD151, ANXA8L1, RALA, ZDHHC5, RAB21, LAMP1, RAB7A, RAB14, ANXA5, RALB, EVA1A, ANXA7, RAP1B, RAP2B, VAT1, RAB8B, RAB6A, RAB35, FLOT2, ATL3, ANXA4, NAPA

Column: oncotarget-07-16070-s007.xlsx-Table_S6-SI_Table_6_Epithelial_protein_markers_decreased_in_MDCK-PDPN_vs_MDCK-CMV_EXOs
Caption: CTNNB1, claudin 4 (CLDN4), desmoglein 3 (DSG3), and cytoskeletal keratins (KRT7, KRT19, KRT18, KRT8) (**Supplementary Table S6**)
Genes (11): DSG3, KRT8, KRT18, KRT19, CTNNA1, CDH1, CLDN4, KRT7, CTNNB1, EPCAM, MUC1

Column: oncotarget-07-16070-s002.xlsx-Table_S1-SI_Table_1_List_of_proteins_upregulated_by_more_than_5_fold_in_MDCK-PDPN_vs_MDCK-CMV_cells
Caption: proteins highly enriched in MDCK-PDPN in comparison to control MDCK-CMV cells is shown in **Supplementary Table S1**
Genes (17): KNG1, PLS3, CD109, GLS, SCFD1, COL1A2, EPS8, SERPINE1, KTN1, FERMT2, HADHB, GNAS, CYP51A1, PTPN1, SSR1, EHD2, PLOD2
